Paper: PMC7476406
Source: Rummagene, which extracts columns of genes from supplementary tables. Genes are given as human symbols even where the study used another organism, and not in the table's order.

Column: MCS005371Dev.nxml--Gene
Caption: Genetic testing revealed six gene mutations as noted on **Table 2**  Genomic findingsSLC6A1GRIN2BKANSL1MBD5CERS1SLC25A22
Genes (6): CERS1 GRIN2B KANSL1 MBD5 SLC25A22 SLC6A1
